Source: Rummagene, which extracts columns of genes from supplementary tables. Genes are given as human symbols even where the study used another organism, and not in the table's order.

Genes (12): IL10 IL6 TNF IL21 IL4 RORC IL33R IL33 OCA2 TLR4 IL5 IL17A
Column: 12876_2022_Article_2522.nxml--Cytokine
Caption: In Table **2**  Results of cytokine measurements comparing LTR to HC and patients in remission with relapse during the first year after anti-TNF discontinuationP valueIL17IL23IL4IL5IL6IL10IL21IL33TGFGATATLR4IL1RL1RORCFOXTBXTNF

Paper: PMC9667633
